Gene lists read by software from the paper's tables and supplementary files (Rummagene). Names were converted to human gene symbols, whatever the organism studied; row order is not kept.

Genes (12): ERICH6B PTEN OPRD1 MUC4 FRG1 GNAS SF3B1 CTNNB1 PIK3CA TP53 CHEK2 KRAS
Column: rsos170050.nxml--gene
Caption: 500. The 65 neoantigens are related to the 23 somatic mutations of 12 genes (**table 2**)  Sixty five potential common neoantigens and their corresponding genes and mutation frequencyKRASPIK3CATP53SF3B1MUC4CHEK2PTENFAM194BOPRD1CTNNB1FRG1GNAS

Paper: PMC5414268
